Paper: PMC11253755
Source: Rummagene, which extracts columns of genes from supplementary tables. Genes are given as human symbols even where the study used another organism, and not in the table's order.

Column: jitc-12-7-s002.xlsx-Sheet1-REACTOME_ACTIVATED_TLR4_SIGNALLING
Genes (90): DUSP4, MAPKAPK2, SAA1, MAPK9, TICAM2, MAPK3, MAP2K6, MEF2A, MAP2K1, UBA52, MAPKAPK3, RELA, PELI2, CDK1, DUSP6, TIRAP, NFKB2, TLR3, RPS6KA2, IRAK2, HMGB1, CHUK, ATF2, NOD2, MAP3K7, NFKBIA, MAPK10, MEF2C, MAPK8, MAP2K2, PPP2CA, MAPK1, RPS6KA5, IKBKG, RPS6KA1, IRAK4, MAP2K3, DUSP3, UBE2N, RIPK1, IRF7, DUSP7, PELI1, BTK, MAPK7, MYD88, IKBKB, IRAK1, ELK1, APP, ECSIT, PPP2R1A, IRF3, MAPK11, S100A12, PPP2R5D, TLR4, TAB2, TRAF3, RPS27A, TAB3, RIPK2, MAP3K1, PPP2CB, TICAM1, AGER, LY96, MAPK14, IKBKE, ATF1, S100B, TBK1, PEDS1-UBE2V1, PELI3, RPS6KA3, NOD1, IRAK3, TAB1, JUN, NFKBIB, SIGIRR, PPP2R1B, CREB1, CD14, FOS, MAP2K4, TLR1, TRAF6, TLR2, MAP2K7

Column: jitc-12-7-s002.xlsx-Cross_presentation_gene_set-Cross-presentation_gene_set_Customized
Genes (41): C3, HLA-DQA1, PDIA3, CYBB, HLA-DRB1, HLA-E, HLA-DOB, CLEC7A, PTPRC, HLA-DMA, HLA-A, SIRPA, IL15RA, HLA-DQB2, LMAN1, TNF, HLA-DRB5, TAP2, HLA-G, HLA-DOA, FPR2, FCGR2B, HLA-DRA, HLA-B, HLA-DPB1, HLA-DQB1, HLA-F, HLA-DMB, FCGR3A, CD47, B2M, IL1B, MERTK, HLA-DPA1, TAPBP, RAB11A, TAP1, CALR, HLA-C, IL15, FCGR1A
